Paper: PMC3528266
Source: Rummagene, which extracts columns of genes from supplementary tables. Genes are given as human symbols even where the study used another organism, and not in the table's order.

Column: viruses-04-03281.pdf-1-Unnamed_0
Genes (7): IFNL3, MERTK, ABCB11, RNF7, VDR, PNPLA3, TULP1
